Gene lists read by software from the paper's tables and supplementary files (Rummagene). Names were converted to human gene symbols, whatever the organism studied; row order is not kept.

Genes (108): HSD17B10 C6 ACTL6A FMOD APOE PYGM NPM1 CPXM1 SCIN TFG OXR1 HBE1 RPL10 MX2 FLNA KRT8 ATP12A AKR1C2 ENO3 HMGN1 ALDOB HBA1 KRT16 COMT SETD7 CRYAA LTF PICALM KRT17 MMP2 CFB GPX5 CAVIN1 TNMD CES1 BHMT FN1 GNB1 CLU GSTA3 KRT14 HTRA1 YBX1 LMNB2 RPS19 RPS15 NAA10 DKK3 CBR1 MYH2 C4A SCARA3 USP5 ARHGDIB TPM2 CKM MTPN COCH GPI APOA1 THBS1 OTOR KRT28 CBR3 ACTC1 LANCL1 CRYBA4 DCN HPX PTMS AACS TIMP2 HSPA6 G3BP2 RIDA RRM1 CRYBB2 PPP1R1A PYGL GSTA1 SACK1H HBB PCMT1 DYNC1H1 GSTA5 S100A14 ENO1 ECM1 PSAT1 GNMT KRT2 A2ML1 SERPINA3 CRYBB3 FABP4 BLVRB FAM169A KRT74 CKB RAB14 GDA PEBP1 MIF FSCN1 FAM25G LGALS7 AGR2 PSMB9
Column: iovs-66-1-64_s001.xlsx-Sheet1-Unnamed_1

Paper: PMC11781325
